Paper: PMC11101121
Source: Rummagene, which extracts columns of genes from supplementary tables. Genes are given as human symbols even where the study used another organism, and not in the table's order.

Column: pbio.3002634.s006.xlsx-Table_S1-Unnamed_7
Genes (8): EVI5 TBC1D13 TBC1D2 TBC1D22A TBC1D23 TBC1D24 TBC1D5 TBCK
